Gene lists read by software from the paper's tables and supplementary files (Rummagene). Names were converted to human gene symbols, whatever the organism studied; row order is not kept.

Genes (6): NRP1 CCL28 FLT4 FLT1 KDR CCL16
Column: v1.xml-Table_1-Unnamed_0

Paper: PMC3073416
